Source: Rummagene, which extracts columns of genes from supplementary tables. Genes are given as human symbols even where the study used another organism, and not in the table's order.

Genes (39): ADGRG1 AREG C1orf116 CLDN4 CLDN7 CTSH DSP EGR2 EHF ELF3 EPCAM ERBB3 ESRP1 ESRP2 FA2H GALNT3 GPX2 INAVA KLF5 KRT15 KRT19 KRT8 LCN2 LLGL2 MAP7 MPZL2 OVOL2 PPL RBM47 S100P SCEL SCNN1A SH3YL1 SORL1 SPINT1 TACSTD2 TOX3 UGT1A1 VAMP8
Column: 43018_2024_839_MOESM3_ESM.xlsx-Supplementary_Table_1-Unnamed_1

Genes (39): ADIRF ANXA9 AQP3 ARHGDIB ATP2C2 BSPRY CAMK2N1 CBLC CEACAM1 DDR1 DENND2D DTX4 EPS8L1 EPS8L2 ERBB2 FBP1 GRB7 HES1 HPGD ITGB6 KLK6 LY75 MANSC1 MISP MYO6 OAS1 PGCKA1 PKP3 POF1B PTK6 RAB11FIP1 SERINC5 SFN SYNGR2 TGFA TJP2 TSPAN13 TTC39A VGLL1
Column: 43018_2024_839_MOESM3_ESM.xlsx-Supplementary_Table_1-Unnamed_2

Genes (38): ABCC3 ADAP1 ALDH3B2 ALOX5 ARAP2 ARHGEF5 ATP1B1 B3GNT3 BLNK CAPN1 CD46 CNKSR1 COMT CYB561 CYP4F3 EPN3 ERMP1 EVPL FOXA1 HNMT ICA1 MALL MGST2 MTUS1 MYH14 PLXNB2 PPFIBP2 PYCARD RAB20 RABGAP1L SDC1 SLC37A1 SSH3 TMC6 TMPRSS2 TOB1 TRIM31 TSPAN15
Column: 43018_2024_839_MOESM3_ESM.xlsx-Supplementary_Table_1-Unnamed_3

Genes (35): ABCA12 ANXA4 ANXA8 ANXA8L1 BDKRB2 CELSR2 ERMP1 FAT2 FGFBP1 FZD3 GJB3 GNAL IL4R KIAA0040 KRT14 KRT5 LRRC1 NEFM NHERF1 NUP62CL OCLN PRKCH RHBDF2 RPS6KA1 SERPINB1 SLC6A8 SMPDL3B SNCA SNX10 THBD TNFSF13 TP63 WWC1 XBP1 ZBED2
Column: 43018_2024_839_MOESM3_ESM.xlsx-Supplementary_Table_1-Unnamed_4

Genes (33): ABLIM1 ALOX15B ANXA3 ARHGAP25 ARTN CAMK2B CCND2 CLDN1 COL17A1 CORO1A CST6 CYP4F11 DSG3 DST E2F5 FGFR2 GLS2 HOOK1 IFI30 IRX4 KLK5 KRT6B NDRG1 POLR3G PRRG4 PTPN3 RTEL1 S100A8 SLC2A9 STAC TMPRSS11E TNFRSF6B XDH
Column: 43018_2024_839_MOESM3_ESM.xlsx-Supplementary_Table_1-Unnamed_5

Genes (39): ALDH1A3 CA2 CA9 CKMT1B CTSV CXADR CYP27B1 EPB41L4B EPCAM ESRP1 ESRP2 FGFR3 FST HBEGF IGFBP2 IL18 IL1B JAG2 KLK10 KLK7 KLK8 KRT16 LGALS7 MPZL2 NMU P3H2 PI3 RLN2 RNF128 S100A7 SAA1 SERPINB2 SPRR1A SPRR1B SYK TMEM40 TRIM29 UCHL1 VSNL1
Column: 43018_2024_839_MOESM3_ESM.xlsx-Supplementary_Table_1-Unnamed_6

Genes (39): AKAP12 ANK2 AXL CALD1 CEP170 CHN1 COL5A2 DENND5A EMP3 ETV1 FAM216A FERMT2 FHL1 FSTL1 GJA1 GLYR1 LGALS1 LHFPL6 LOXL2 MAP1B MSN MYL9 P3H1 PMP22 POGLUT2 POPDC3 SACS SERPINE1 SH2B3 SOAT1 SOBP SPARC TMEM158 TPM2 TRPC1 TUBA1A TUBB6 VIM ZEB1
Column: 43018_2024_839_MOESM3_ESM.xlsx-Supplementary_Table_1-Unnamed_7

Genes (40): BAG2 BIN1 CAVIN1 CCN2 CDH11 CDH2 CDKN2C COL1A2 COL3A1 CREB3L1 DCN DLC1 DNAJB4 ENPP2 FBLN5 FBN1 FERMT2 GFPT2 GREM1 HAS2 IGFBP4 MMP2 MXRA7 NECTIN3 OLFML3 POSTN PRR16 PRRX1 PTGER2 RECK RGL1 RGS4 ROR1 SPOCK1 SRGN TAGLN TMEFF1 TNFAIP6 TRAM2 UGDH
Column: 43018_2024_839_MOESM3_ESM.xlsx-Supplementary_Table_1-Unnamed_8

Genes (40): CCDC92 COPZ2 DDR2 DPT ECM1 ENOX1 FAP FBLN1 FILIP1L GLYR1 HS3ST2 IGFBP3 KANK2 KRT81 LMCD1 LTBP1 LTBP2 MLPH MME MMP1 NEBL NID1 NR2F1 NRP1 PCOLCE PDGFC PPM1D SCCPDH SEMA5A SEPTIN6 STARD13 STC1 SYNC TBX3 TGFB1I1 THY1 TNS3 TPM1 WNT5A XYLT1
Column: 43018_2024_839_MOESM3_ESM.xlsx-Supplementary_Table_1-Unnamed_9

Genes (7): BGN CYBRD1 FADS2 PLPP3 PTX3 TSHZ1 ZBTB38
Column: 43018_2024_839_MOESM3_ESM.xlsx-Supplementary_Table_1-Unnamed_10

Genes (86): ABCA1 ACTA2 ACTG2 ADAM12 ADAMTS2 ADAMTSL1 ALPK2 ANTXR2 AP1S2 BACE1 BDKRB1 CALD1 CD151 CDC42EP3 CLIP3 COL15A1 COL16A1 COL1A1 COL1A2 COL3A1 COL5A1 COL6A2 CSPG4 DAB2 DACT1 DLC1 DPYSL3 EDNRA EREG EVC FAT1 FAT4 FBN1 FGFRL1 FHL1 FLNA FLNC FN1 FRMD6 GALNT5 GDF6 GNAI2 GPX3 HAS2 HBEGF HSPB6 IRX2 ITGA5 LAMC1 LCP1 LOX LRRC32 LUM MAP1B MFAP2 MICAL2 MOSPD1 MYL9 NCEH1 NEXN P3H2 PRRX1 PTPRM RAB23 RARB RELN ROR1 SAMD4A SCN9A SLC14A1 SLC37A2 SLC4A7 SPARC SPON2 SRGN SULF1 TAGLN TCF4 THBD TLE4 TPM1 TRABD2A VCAN VGLL3 WNT5A ZEB1
Column: 43018_2024_839_MOESM3_ESM.xlsx-Supplementary_Table_2-Supplementary_Table_2_BC-PINGs_signature

Genes (86): ADAM19 ADAMTS6 ADARB1 AGPAT5 AKR1B1 ALCAM APBA2 APBB1IP ATOH8 CA9 CAVIN1 CLIC4 CNN2 COL6A1 COLGALT1 COPZ2 CPA4 CTHRC1 DKK3 DNAJB4 DNMBP EHD2 EMP3 EPHA5 FERMT2 FGF2 GEM GLIPR1 GNG12 GPC1 GPR176 HECW2 HMCN1 ID3 IL11 ITGA1 ITGBL1 KIF26B KIRREL1 LRP1 LRP12 LTBP1 MAP7D1 MMP14 MPRIP MRC2 MSC MSRB3 MYOCD MYOF NCOR2 NOTCH2 NPTX1 NPTX2 P3H1 PAPPA PDLIM2 PEAK1 PKD1 PLEC POLR3D PRICKLE2 PRKCA PRUNE2 RBPMS RGS4 SEC23A SEMA3D STX2 TGFB1I1 TIMP2 TLL1 TNS2 TPM2 TRAM2 TSPAN5 UAP1 VASN VGLL2 WDR1 WIPF1 WNT5B XYLT1 ZBTB47 ZEB2 ZFYVE28
Column: 43018_2024_839_MOESM3_ESM.xlsx-Supplementary_Table_2-Unnamed_3

Genes (87): ADAMTS14 ANTXR1 ANXA6 ARHGEF10 ATP10A CACNA1C CALHM5 CALU CD82 CHSY1 COL18A1 CXCL8 CYBRD1 CYTH3 DEPTOR DKK1 DSEL DZIP1 EML1 FAM171A1 FAM20C FAM43A FBLIM1 FBLN5 FBXL7 FMNL3 FOXC2 FSTL3 GALNT10 GASK1B GJA1 GNG11 GNG2 GRB10 GTF2E2 HSPG2 HTRA1 HYCC1 IGFBP7 ILK INHBE KANK2 KCNMB1 KRT75 LGALS1 LPAR1 LPXN MAK16 MEDAG MSANTD3-TMEFF1 MTMR9 MYH9 MYO9B NFATC4 NFIC NID2 NLGN2 NMT2 NPR3 NRP1 P4HA1 P4HA3 PALD1 PAPSS2 PDE4A PDLIM4 PDPN PLOD2 PPP2CB PPP3CC PTGFRN PXK RAB32 RAB34 RECK ROBO1 SERPINH1 SLC2A3 SMAD9 TFPI TLN1 TPM4 UGDH VCL WLS ZFPM2 ZNF502
Column: 43018_2024_839_MOESM3_ESM.xlsx-Supplementary_Table_2-Unnamed_6

Paper: PMC11584407
